Paper: PMC3971483
Gene lists read by software from the paper's tables and supplementary files (Rummagene). Names were converted to human gene symbols, whatever the organism studied; row order is not kept.

Column: v1.xml-Table_1-Usher_gene
Genes (9): ADGRV1, CDH23, CIB2, CLRN1, PCDH15, USH1C, USH1G, USH2A, WHRN
